Paper: PMC11271386 (part 1 of 2)
Gene lists read by software from the paper's tables and supplementary files (Rummagene). Names were converted to human gene symbols, whatever the organism studied; row order is not kept.

Column: 216_2024_5362_MOESM3_ESM.xlsx-Sheet1-Unnamed_1
Genes (780): AAAS AAMP AASDHPPT ABCB10 ABCB7 ABCD3 ABCE1 ABCF2 ABCF3 ACAT1 ACOT8 ACTB ACTBL2 ACTR2 AGK AGPS AHCY AHSA1 AIFM1 AK2 AK4 AK6 AKAP8L AKR7A2 ALAS1 ALB ALDH18A1 ALDH1B1 ALG1 ALG6 ALYREF AMFR ANXA2 ANXA5 AP2M1 AP2S1 AP3S1 APH1A APOOL ARCN1 ARF3 ARF5 ARG1 ARHGDIA ARL2 ARL8B ARPC1A ARPC4 ASNS ATL2 ATP1A1 ATP1B3 ATP2A2 ATP2B1 ATP2C1 ATP5F1A ATP5F1B ATP5F1C ATP5F1D ATP5IF1 ATP5MC1 ATP5ME ATP5MK ATP5PO ATP6V1A ATP6V1B2 ATP6V1H ATXN2L AUP1 BABAM1 BAG2 BCAP31 BCKDHB BCLAF1 BLVRA BOLA2 BRCC3 BUB3 BYSL C19orf53 C1QBP C9orf40 CAD CALU CAMKK1 CAND1 CANX CAP1 CAPN1 CAPRIN1 CASP14 CCAR2 CCDC124 CCDC59 CCT2 CCT3 CCT4 CCT5 CCT6A CCT8 CDC123 CDC20 CDC37 CDC42EP1 CDC45 CDC73 CDIPT CDK1 CDK2 CDK5 CDKAL1 CFL1 CHCHD3 CHCHD6 CHMP2B CHMP4B CHTOP CKAP5 CKB CKMT1A CLNS1A CLPB CLPTM1 CLPX CNDP2 CNN3 COA7 COPA COPB1 COPB2 COPG1 COPRS COPS4 COPS5 COQ5 COQ8A COXFA4 CPOX CPSF7 CPVL CRTAP CS CSDE1 CSE1L CSNK1E CSTF2 CTBP2 CTNND1 CTPS1 CTTN CUL4B CYBC1 CYCS DARS1 DCD DCTN1 DCTPP1 DCXR DDB1 DDX17 DDX19A DDX39A DDX5 DERL1 DERL2 DHCR7 DHFR DHX9 DIABLO DIS3 DLD DNAJA1 DNAJA3 DNAJB1 DNAJB11 DNAJB2 DNAJB6 DNAJB8 DNAJC11 DNAJC7 DNM2 DOCK7 DPM1 DPY19L1 DPYSL5 DRG1 DSG1 DSP DSTN DUT DYNLRB2 EARS2 ECHDC1 ECHS1 EDF1 EEF1A1 EEF1B2 EEF1G EEF2 EEFSEC EFHD2 EHD4 EIF2S1 EIF2S3 EIF3B EIF3D EIF3G EIF3I EIF3L EIF4A1 EIF4A3 EIF4G1 EIF6 ELAVL1 EMD ENO1 ERGIC2 ERLIN1 ESYT2 ETFA ETFB EWSR1 FAF2 FANCI FAR1 FARSA FASN FASTKD4 FASTKD5 FAU FEN1 FGF2 FIGNL1 FKBP4 FKBP8 FLAD1 FLOT2 FRG1 FUBP1 FUBP3 FUS G3BP1 GAPDH GAR1 GART GBA1 GCAT GCDH GCLM GDI2 GFM1 GGCT GLO1 GLUL GMDS GMPPA GNA11 GNAS GNB1L GPI GPR180 GSDMA GSTO1 GTF2H2 GTF3C5 H1-4 H2AC4 H2BC12 HACD3 HADHA HADHB HARS2 HAX1 HDDC2 HDHD5 HK2 HM13 HNRNPA0 HNRNPA1 HNRNPA2B1 HNRNPA3 HNRNPAB HNRNPF HNRNPH1 HNRNPK HNRNPM HNRNPU HPRT1 HSD17B10 HSD17B12 HSDL1 HSDL2 HSP90AA1 HSP90AB1 HSP90B1 HSPA1A HSPA4 HSPA4L HSPA5 HSPA6 HSPA8 HSPA9 HSPB1 HSPD1 HSPE1 HSPH1 IARS2 IDH2 IDH3B IFIT5 ILF2 ILF3 ILKAP IMMT IMPDH2 IRS4 IVNS1ABP JUP KCMF1 KCTD12 KHSRP KLHL34 KPNA2 KPNB1 KTI12 LAP3 LARP4B LBR LDHA LDHB LMBRD2 LOC102724594 LPCAT1 LRRC40 LSM14A LSM3 LTF MAD2L1 MAGED2 MAIP1 MAP2K2 MAPRE2 MARK3 MAT2A MATR3 MAVS MBOAT7 MCCC2 MCM3 MCM4 MCM5 MCM6 MCM7 MCMBP MFAP1 MFN2 MICOS13 MIF MLF1 MLF2 MOB2 MORF4L2 MRI1 MRPL16 MRPL47 MRPS15 MRPS9 MSH2 MSH3 MSH6 MSTO1 MT-CO2 MTCH1 MTFP1 MTHFD1 MTHFD2 MYH10 MYH9 MYL6 NAA10 NACA NAMPT NARS1 NCAPH NCBP2 NCCRP1 NCLN NDRG1 NDUFA13 NDUFS1 NDUFS3 NDUFS4 NDUFV1 NEFM NIPSNAP1 NIPSNAP2 NLE1 NONO NOPCHAP1 NPEPPS NPM1 NSDHL NSUN2 NT5DC1 NTPCR NUBPL NUCLEOLIN NUDT5 NUP93 OAT OCRL OSGEP OTULIN OXA1L OXSR1 P4HB PA2G4 PABPC1 PACSIN2 PACSIN3 PAICS PANK4 PARK7 PARL PARP1 PBK PC PCBP1 PCBP2 PCMT1 PCNA PDHA1 PDHB PDHX PDIA3 PDIA6 PDK3 PDP2 PELO PES1 PEX3 PFAS PFDN1 PFDN2 PFDN6 PFKFB3 PFKM PFN2 PGAM5 PGK1 PHB1 PHB2 PHGDH PIN4 PIP5K1A PIP5K1C PKM PKP1 PLK1 PLS3 PNO1 POLD1 POLDIP2 POLDIP3 POLR1C POLR2C POLR2D POLR2H POLR2K POU3F1 PPA1 PPAT PPIA PPIB PPM1A PPM1B PPM1F PPM1G PPP2CB PPP4C PPP5C PPP6C PPP6R2 PPT1 PRDX1 PRDX2 PRDX4 PRDX6 PRELID1 PRKCSH PRMT1 PRMT5 PRPF31 PRPSAP2 PSMA2 PSMA3 PSMA4 PSMA5 PSMA6 PSMA7 PSMB1 PSMB4 PSMB5 PSMB6 PSMC2 PSMD2 PSMD3 PSMD4 PTGR3 PTPMT1 PTPN1 PTS PUF60 PYCR3 RAB10 RAB11A RAB13 RAB14 RAB18 RAB1A RAB21 RAB29 RAB2A RAB35 RAB39A RAB5B RAB5C RAB6A RAB8A RACK1 RAD51 RAN RANBP1 RANGAP1 RARS2 RBBP7 RBFOX2 RBM14 RBM3 RBM4B RCC2 RCCD1 RCN1 RFC2 RFC5 RHBDD2 RHEB RHOC RIC8A RIOK1 RNASEL RNF114 RNF138 RNF17 RNF181 RNF5 RNH1 RPA1 RPL12 RPL13 RPL15 RPL18A RPL19 RPL21 RPL22 RPL23 RPL23A RPL24 RPL26 RPL27 RPL28 RPL3 RPL31 RPL35A RPL36A RPL37 RPL5 RPL7 RPLP2 RPN1 RPN2 RPS10 RPS11 RPS12 RPS13 RPS14 RPS15A RPS16 RPS18 RPS21 RPS25 RPS26 RPS27 RPS3 RPS3A RPS4X RPS5 RPS6 RPS7 RPS9 RPSA RRAS2 RRM2 RUVBL1 RUVBL2 SAMM50 SARS1 SCAMP3 SCAMP4 SCD SCPEP1 SCRN1 SCYL2 SDHA SDHB SEC23A SEC61A1 SEPTIN2 SEPTIN7 SEPTIN8 SERF2 SERPINH1 SFXN1 SFXN2 SFXN4 SH3GL1 SHMT2 SHPK SKIC8 SKP1 SLC16A1 SLC16A10 SLC1A5 SLC20A1 SLC25A1 SLC25A10 SLC25A11 SLC25A12 SLC25A13 SLC25A14 SLC25A15 SLC25A20 SLC25A21 SLC25A22 SLC25A29 SLC25A3 SLC25A6 SLC27A4 SLC30A9 SLC39A11 SLC3A2 SMC3 SMC4 SNAP29 SND1 SNRNP200 SNRPD1 SNRPD3 SNRPF SNX2 SNX27 SORD SPCS3 SPIN1 SPTLC1 SRM SRSF3 SSBP1 SSR3 SSR4 STIP1 STK38 STK38L STMN1 STOM STRAP STT3A STUB1 SUCLG2 SURF4 TAB1 TAGLN2 TALDO1 TAMM41 TARDBP TARS1 TARS2 TBCA TBCB TBL3 TCEA1 TCP1 TECR TES TFB1M TFB2M TFG TGM1 TGM3 TIMCC TIMM13 TIMM21 TIMM23 TIMM29 TIMM50 TIMM8B TIPRL TKT TLE4 TM9SF3 TMED10 TMEM11 TMEM177 TMEM33 TMEM70 TOMM22 TOMM40 TOR1AIP2 TPI1 TRABD TRAP1 TRAPPC2L TRAPPC3 TRIM21 TRIM28 TRIP13 TRMT1 TRMT112 TRMU TSFM TSNAX TTC1 TUBA1B TUBB TUBB4B TUBB6 TUBG1 TUBGCP2 TUFM TXN TXNDC12 TXNL1 UBAC2 UBB UBE2M UBE2N UBE2S UCK2 UFL1 UPF1 UQCC3 UQCRC1 UQCRC2 UQCRFS1 UQCRQ VBP1 VCL VCP VDAC1 VDAC2 VDAC3 VIM VPS26A VPS4A WARS1 WDR77 XPO1 XPOT XRN2 YARS1 YIPF5 YME1L1 YTHDF3 YWHAB YWHAE YWHAG YWHAH YWHAQ YWHAZ ZNF24

Column: 216_2024_5362_MOESM4_ESM.xlsx-DNAJB1_WT_AP-MS-Unnamed_1
Genes (1451): AAAS AAMP AARS1 AASDHPPT AASS ABCD1 ABCD3 ABCF1 ABCF2 ABLIM1 ABT1 ACACA ACAT1 ACBD3 ACLY ACOT7 ACOT8 ACTA2 ACTB ACTBL2 ACTL6A ACTR1B ACTR2 ADAR ADSL AFDN AFG3L2 AGK AGL AGO2 AGPS AHCY AHCYL1 AHNAK2 AHSA1 AIFM1 AIMP1 AIMP2 AK1 AK2 AKAP12 AKAP8L AKR1B1 ALDH18A1 ALDH1B1 ALDH2 ALDH5A1 ALDH7A1 ALDOA ALKBH1 ALYREF AMOT AMY1A ANKHD1 ANKLE2 ANXA1 ANXA2 AP1B1 AP2A1 AP2B1 AP2M1 AP2S1 AP3S1 APEX1 APOB APOD APOOL ARCN1 ARF4 ARF5 ARG1 ARGLU1 ARHGAP21 ARHGEF2 ARL1 ARL2 ARL3 ARL6IP4 ARPC3 ARRB2 ASNS ATAD3A ATAD3B ATP1A1 ATP1B3 ATP2A1 ATP2A2 ATP5F1A ATP5F1B ATP5F1C ATP5MC1 ATP5PO ATP6V0D1 ATP6V1A ATPAF2 ATXN10 ATXN2 ATXN2L AUP1 AURKAIP1 AZGP1 BABAM1 BAG2 BAG4 BAG5 BANF1 BCAP31 BCAS3 BCAT1 BCKDHA BCKDK BCLAF1 BLM BLTP2 BLVRA BMS1 BOLA1 BOLA2 BOP1 BRAT1 BRIX1 BSG BTF3 BUB1 BUB3 C10orf90 C11orf98 C19orf53 C1QBP C1orf226 C1orf35 C6orf120 C8G C9orf40 CACNA1E CACYBP CAD CALM1 CALR CAMSAP3 CAND1 CANX CAP1 CAPRIN1 CAPZA1 CAPZB CARHSP1 CARM1 CASKIN2 CASP14 CAT CBR1 CBX3 CCAR1 CCAR2 CCDC124 CCDC6 CCDC8 CCS CCT2 CCT3 CCT4 CCT5 CCT6A CCT7 CCT8 CD2BP2 CDC123 CDC27 CDC37 CDC42EP1 CDC45 CDC5L CDC73 CDIPT CDK1 CDK2 CDK9 CDS2 CDSN CEBPZ CEP170 CEP43 CEP55 CEP70 CFAP20 CFL1 CFL2 CGN CHAF1A CHCHD3 CHD1L CHERP CHLSN CHMP1A CHMP4B CHTF18 CHTOP CIAO2B CKAP2 CKAP4 CKAP5 CKB CLASP2 CLCC1 CLINT1 CLNS1A CLPB CLPX CLTA CLTB CLTC CLTCL1 CLUH CMBL CMPK1 CNIH4 CNN3 CNOT8 CNP CNTNAP1 COMT COPA COPB1 COPB2 COPE COPG1 COPG2 COPRS COPS4 COPZ1 COQ8A COX4I1 COXFA4 CPSF1 CPSF2 CPSF3 CPSF6 CPSF7 CPVL CRK CRKL CRTAP CRYZ CS CSDE1 CSE1L CSK CSNK1A1 CSNK1E CSNK2A1 CSNK2A2 CSNK2B CSRP2 CSTA CSTB CSTF1 CTBP2 CTNNB1 CTNND1 CTPS1 CTSA CTTN CUL1 CUL4B CUL9 CWC15 CYB5R3 CYC1 DARS1 DARS2 DBN1 DBT DCAF6 DCAF7 DCAF8 DCD DCLRE1A DCTN2 DCTPP1 DCXR DDB1 DDX1 DDX17 DDX18 DDX19A DDX20 DDX21 DDX23 DDX27 DDX39A DDX3X DDX41 DDX46 DDX47 DDX5 DDX54 DDX6 DENND2A DERL1 DHCR7 DHFR DHX15 DHX30 DHX35 DHX37 DHX9 DIMT1 DIS3 DKC1 DLAT DLD DLST DNAJA1 DNAJA2 DNAJA3 DNAJB1 DNAJB12 DNAJB14 DNAJB2 DNAJB4 DNAJB5 DNAJB6 DNAJC10 DNAJC11 DNAJC7 DNM2 DOCK4 DOCK7 DPM1 DPY19L1 DPYSL3 DR1 DRG1 DSC3 DSG1 DSG2 DSP DSTN DUSP12 DUSP9 DUT DYNC1H1 DYNLRB2 E2F7 EBNA1BP2 ECHS1 EDIL3 EEF1A1 EEF1B2 EEF1D EEF1E1 EEF1G EEF2 EFHD2 EFTUD2 EHD4 EIF1AY EIF2S1 EIF2S2 EIF2S3 EIF3A EIF3B EIF3CL EIF3D EIF3F EIF3G EIF3I EIF3L EIF4A1 EIF4A3 EIF4B EIF4G1 EIF4H EIF5A EIF5B EIF6 ELAVL1 ELMO2 ELOA ELP1 EMC1 EMC4 EMD ENAH ENO1 EPB41L2 EPB41L3 EPRS1 EPS15L1 ERCC6L ERLIN1 ERLIN2 ESYT1 ESYT2 ETFA EWSR1 EXOSC6 EXOSC7 FAF2 FAIM FAM133B FAM135A FAM168A FAM32A FARSA FARSB FASN FASTKD4 FAU FBL FCHO1 FDPS FEN1 FHL3 FIP1L1 FKBP4 FKBP8 FLG2 FLNA FLNB FLNC FLOT1 FLOT2 FMR1 FRG1 FUS FXR1 FXR2 G3BP1 G3BP2 G6PD GAA GALK1 GANAB GAPDH GAPVD1 GAR1 GARS1 GART GCDH GCLM GCN1 GEMIN5 GEMIN7 GFM1 GHDC GID8 GIPC1 GLB1 GLDC GLO1 GLYR1 GMPS GNAI3 GNAS GNB1 GNB1L GNB3 GNG12 GNL3 GOLGA2 GOT1 GPATCH4 GPC6 GPKOW GPN3 GPX1 GRB10 GRB2 GRPEL1 GRSF1 GRWD1 GSN GSR GSTO1 GSTP1 GTF2H2 GTF2I GTF3C3 GTPBP4 GYS1 GZF1 H1-0 H1-10 H1-2 H1-4 H2AX H2BC11 H2BC12 H3-3A H3C1 H4C1 HACD2 HACD3 HADHA HADHB HAUS6 HAX1 HBA1 HCFC1 HDDC2 HDLBP HDX HEATR1 HK1 HK2 HK3 HMGA1 HMGN4 HNRNPA0 HNRNPA1 HNRNPA2B1 HNRNPA3 HNRNPAB HNRNPC HNRNPD HNRNPDL HNRNPF HNRNPH1 HNRNPH2 HNRNPH3 HNRNPK HNRNPL HNRNPLL HNRNPM HNRNPR HNRNPU HNRNPUL1 HNRNPUL2 HPGD HRNR HSD17B10 HSD17B12 HSD17B4 HSP90AA1 HSP90AB1 HSP90B1 HSPA14 HSPA1A HSPA1L HSPA2 HSPA4 HSPA4L HSPA5 HSPA6 HSPA8 HSPA9 HSPB1 HSPD1 HSPE1 HSPH1 HUWE1 HYOU1 IARS1 IARS2 ICMT IDH2 IDH3A IDH3B IDH3G IDI1 IFT172 IGF2BP1 IGF2BP2 IGF2BP3 ILF2 ILF3 ILK IMMT IMPDH2 INA IQGAP1 IRS4 ISCA2 ITCH IVNS1ABP JAK1 JCAD JPT2 JUP KARS1 KATNA1 KATNB1 KCMF1 KCTD12 KCTD17 KCTD2 KCTD5 KDELR1 KHDRBS1 KHDRBS3 KHSRP KIF11 KIF2A KIF2C KIF5B KIF5C KNOP1 KPLCE KPNA2 KPNB1 KPRP KRR1 KTN1 LAGE3 LANCL2 LAP3 LARP1 LARP4B LARS1 LBR LCK LCP1 LDHA LDHB LENG8 LIG3 LIMA1 LLPH LMNA LMNB1 LMNB2 LOC102724594 LRPPRC LRRC40 LRRC47 LRRFIP2 LSM10 LSM14A LSM3 LSM4 LTBP1 LTF LTV1 LUC7L LUC7L2 LUZP1 LYPLA1 MACROH2A1 MAGED1 MAGED2 MAGOH MAIP1 MAP1B MAP2K2 MAP2K3 MAP3K7 MAP4 MAP4K4 MAP7D3 MAPK1 MAPK13 MAPRE2 MARCKSL1 MARK2 MARK3 MARS1 MAT2A MAT2B MATR3 MCCC2 MCM2 MCM3 MCM4 MCM5 MCM6 MCM7 MCMBP MCU MDK MDN1 MED23 MEPCE METTL6 MFAP1 MGA MICOS13 MIF MLEC MLF1 MLF2 MLLT11 MLST8 MMAB MMGT1 MOB2 MPHOSPH10 MPHOSPH8 MPST MRE11 MRFAP1 MRM3 MRPL13 MRPL14 MRPL19 MRPL2 MRPL22 MRPL23 MRPL39 MRPS12 MRPS15 MRPS18B MRPS21 MRPS25 MRPS28 MRPS31 MRPS34 MRPS35 MRPS9 MSH2 MSH6 MT-CO2 MTCH2 MTDH MTHFD1 MTHFD1L MTHFD2 MTMR1 MTO1 MTREX MUCL1 MYBBP1A MYH10 MYH14 MYH9 MYL12B MYL6 MYO18A MYO1B MYO1D MYO5B MYO6 MYT1L NAMPT NARS1 NASP NAT10 NCAPD2 NCAPH NCBP1 NCBP2 NDUFA10 NDUFA13 NDUFA5 NDUFA6 NDUFB4 NDUFB8 NDUFS1 NDUFV2 NEFL NEFM NEMF NES NF2 NHERF2 NIFK NIPSNAP2 NKAP NKAPD1 NKAPL NKRF NLRP1 NMD3 NOC4L NOL6 NOL7 NOLC1 NONO NOP2 NOP56 NOS1AP NOSIP NPEPPS NPM1 NSDHL NSF NSRP1 NSUN2 NT5DC2 NTPCR NUCLEOLIN NUDC NUDCD2 NUDT10 NUDT21 NUF2 NUFIP2 NUMA1 NUP107 NUP133 NUP153 NUP155 NUP160 NUP205 NUP50 NUP88 NUP93 NUP98 NXF1 OAT OBI1 OCRL ODR4 OGT OLA1 OPA1 OR6C68 OSGEP OTUB1 OXSR1 P2RX3 P4HB PA2G4 PABIR2 PABPC1 PABPC1L2A PABPC3 PABPC4 PAICS PAIP2 PAK1IP1 PALS1 PALS2 PARK7 PARP1 PARP2 PAXBP1 PAXX PC PCBP1 PCBP2 PCMT1 PCNA PDCD11 PDCD4 PDCD6IP PDF PDHA1 PDHB PDIA3 PDIA6 PDLIM7 PDS5A PDXP PELO PES1 PFAS PFDN1 PFDN2 PFDN6 PFKFB3 PFKM PFN2 PGAM1 PGAM5 PGP PGRMC1 PHB1 PHB2 PHF5A PHF6 PHGDH PHKA1 PHKA2 PHKB PHKG2 PIP5K1C PITHD1 PITRM1 PKM PKP2 PLEC PLEKHA6 PLOD2 PLOD3 PLPPR4 PMPCA PMPCB PNN PNO1 POLA1 POLD1 POLD2 POLDIP2 POLDIP3 POLG POLR1C POLR1E POLR1G POLR2B POLR2H POLR2L POP7 PPA1 PPA2 PPIA PPIB PPIL1 PPIL2 PPIL3 PPIL4 PPIL6 PPM1B PPM1F PPM1G PPM1J PPP1CB PPP2CA PPP2CB PPP2R1A PPP2R2A PPP5C PPP6R3 PRDX1 PRDX2 PRDX4 PRDX5 PRDX6 PRKAR2A PRKCD PRKCSH PRKD3 PRKDC PRMT1 PRMT5 PRPF19 PRPF40A PRPF8 PRPS2 PRPSAP1 PRPSAP2 PRRC2B PRRC2C PSMA1 PSMA3 PSMA4 PSMA6 PSMA7 PSMB1 PSMB4 PSMB5 PSMB6 PSMC1 PSMC2 PSMC3 PSMC4 PSMC5 PSMC6 PSMD10 PSMD12 PSMD2 PSMD3 PSMD4 PSMD7 PSME3IP1 PSPC1 PTBP1 PTBP3 PTPMT1 PTPN1 PTPN13 PTPN2 PTPRF PTS PUF60 PUM1 PUM3 PURA PUS1 PYCR1 PYCR3 PYGB PYGL QARS1 QKI QRICH1 RAB13 RAB14 RAB1A RAB29 RAB2A RAB35 RAB5C RAB6A RAB8A RABL3 RACGAP1 RACK1 RAD21 RAD50 RADX RAE1 RALY RAN RANBP1 RANBP2 RANBP3 RANGAP1 RAP2A RARS1 RARS2 RBBP4 RBFOX2 RBM10 RBM14 RBM17 RBM25 RBM28 RBM33 RBM34 RBM39 RBM4 RBM5 RBM6 RBM8A RBMX RCC1L RCC2 RCN2 RECQL REEP2 RELA RFC5 RGPD3 RHEB RHOC RIOK1 RNASEH2A RNASEH2C RNF34 RNF5 RNH1 RO60 RP9 RPA1 RPL10 RPL10A RPL11 RPL12 RPL13 RPL13A RPL14 RPL15 RPL17 RPL18 RPL18A RPL19 RPL21 RPL22 RPL22L1 RPL23 RPL23A RPL24 RPL26 RPL26L1 RPL27 RPL27A RPL28 RPL29 RPL3 RPL30 RPL31 RPL32 RPL34 RPL35 RPL35A RPL36 RPL36A RPL36AL RPL37 RPL38 RPL39 RPL4 RPL5 RPL6 RPL7 RPL7A RPL8 RPL9 RPLP0 RPLP2 RPN1 RPS10 RPS11 RPS12 RPS13 RPS14 RPS15A RPS16 RPS18 RPS19 RPS2 RPS20 RPS21 RPS23 RPS24 RPS25 RPS26 RPS27 RPS27A RPS27L RPS28 RPS3 RPS3A RPS4X RPS5 RPS6 RPS7 RPS8 RPS9 RPSA RRAS2 RRBP1 RRP12 RRP1B RSL1D1 RSRC2 RTCB RTF1 RTN4 RUVBL1 RUVBL2 SAFB SAFB2 SAP18 SAP30BP SAR1A SARS1 SART1 SATB2 SBDS SBF1 SBSN SC5D SCAMP4 SCD SCFD1 SCO2 SCRIB SCYL2 SDC4 SDCBP SDF4 SDHA SEC22B SEC23A SEC23IP SEC61A1 SEC61B SEH1L SEMG1 SEMG2 SENP3 SEPTIN10 SEPTIN11 SEPTIN2 SEPTIN7 SEPTIN9 SERBP1 SERF2 SERPINB12 SERPINB3 SERPINH1 SF3A1 SF3A3 SF3B1 SF3B2 SF3B3 SF3B6 SFPQ SFSWAP SFXN1 SFXN3 SH3GL1 SHMT2 SIN3A SKI SKIC8 SKP1 SLAIN2 SLC16A1 SLC1A5 SLC25A1 SLC25A10 SLC25A11 SLC25A13 SLC25A3 SLC25A5 SLC25A6 SLC35F6 SLC3A2 SLIT2 SMARCA4 SMARCA5 SMARCB1 SMC1A SMC2 SMC3 SMC4 SNAP47 SNCAIP SND1 SNRNP200 SNRNP40 SNRNP70 SNRPA SNRPA1 SNRPB SNRPD1 SNRPD2 SNRPD3 SNRPE SNRPF SNW1 SNX2 SNX27 SON SPAG5 SPART SPC24 SPIN1 SPIN2A SPIN3 SPIN4 SPINDOC SPOUT1 SPRTN SPTAN1 SPTBN1 SPTLC1 SRM SRP14 SRP9 SRPK1 SRRM1 SRRM2 SRRT SRSF1 SRSF10 SRSF11 SRSF2 SRSF3 SRSF6 SRSF7 SRSF9 SSB SSBP1 SSR3 SSR4 SSRP1 STARD7 STAT3 STAU1 STIP1 STK38 STK38L STOM STOML2 STRAP STT3A STUB1 STXBP3 SUB1 SUCLA2 SUCLG1 SUMO1 SUMO3 SUN2 SURF4 SYNGR2 SYNRG TAB1 TAB2 TAB3 TACC3 TACO1 TAF2 TARDBP TARS1 TARS2 TBC1D15 TBCE TBL2 TBL3 TCEAL4 TCERG1 TCOF1 TCP1 TET2 TEX264 TFAP2D TFB1M TFIP11 TFRC TGM1 TGM3 THOC2 THOC3 THRAP3 TIA1 TIMM17B TIMM23 TIMM50 TIPRL TJP1 TLE1 TLN1 TM9SF3 TMED10 TMED5 TMEM160 TMEM209 TMEM263 TMEM43 TMOD2 TMOD3 TMPO TNPO1 TNPO3 TNRC6B TOMM22 TOMM40 TOP1 TOP2A TOR1AIP1 TP53 TP53RK TPD52L1 TPI1 TPM1 TPM3 TPM4 TRA2B TRAFD1 TRAP1 TRIM21 TRIM27 TRIM28 TRIP6 TRMT1 TRMT10C TRMT112 TRMT1L TSEN34 TSLIG3A TSLIG3B TSR1 TTLL12 TUBA1B TUBA4A TUBB TUBB2A TUBB2B TUBB4A TUBB4B TUBB6 TUBB8 TUBB8B TUBG1 TUBGCP2 TUFM TXN TXNDC12 TXNDC5 TXNL1 U2AF2 U2SURP UBA1 UBAC2 UBAP2L UBE2I UBE2M UBE2S UBR5 UBTF UBXN1 UBXN6 UBXN7 UCHL1 UCK2 UFL1 UGDH UGGT1 UPF1 UQCRC2 UQCRQ USP10 USP15 USP7 VAPA VAPB VBP1 VCP VDAC1 VDAC2 VDAC3 VIM VIPAS39 VPS13A VPS26A VPS4A WARS1 WASL WDR12 WDR26 WDR3 WDR33 WDR36 WDR6 WDR75 WDR77 WDR83 WIZ WNK1 WRNIP1 XAB2 XPO1 XPO4 XPOT XRCC1 XRCC5 XRCC6 XRN2 YARS1 YBX1 YBX3 YIF1A YPEL5 YTHDC2 YWHAB YWHAE YWHAG YWHAH YWHAQ YWHAZ ZBED5 ZC3H11A ZC3H15 ZC3H18 ZC3H4 ZC3HAV1 ZC3HAV1L ZC3HC1 ZDBF2 ZNF207 ZNF326 ZNF622 ZNF638 ZRANB2 ZYX

Column: 216_2024_5362_MOESM4_ESM.xlsx-DNAJB1_H32Q_AP-MS-Unnamed_1
Genes (780): AARS2 ABCD3 ABCE1 ABHD10 ACAA2 ACACA ACADM ACAT1 ACO2 ACOT8 ACTB ACTBL2 ACTL6A ACTR1B ACTR2 ADAR ADD1 AGK AGPS AHCY AHSA1 AIFM1 AIMP1 AIMP2 AK6 AKAP8L ALDH16A1 ALDH18A1 ALDH2 ALDH5A1 ALDH7A1 ALDH9A1 ALKBH6 ALYREF ANKRD35 ANXA2 AP1B1 AP2M1 AP2S1 ARG1 ARHGAP20 ARL8A ARMH3 ARPC1A ARPC4 ATAD3A ATL2 ATP1A1 ATP1B3 ATP2A2 ATP5F1A ATP5F1B ATP5F1C ATP5F1D ATP5IF1 ATP5MC1 AUP1 BAG2 BAG3 BCAP31 BCLAF1 BCS1L BOLA2 BSG BUB3 C19orf53 C1QBP C1QTNF4 C2CD5 CAD CALR CALU CAND1 CANX CAP1 CAPN1 CAPZA1 CAST CAT CCDC47 CCDC86 CCT2 CCT3 CCT4 CCT5 CCT6A CCT8 CDC37 CDC5L CDIPT CDK1 CFAP20 CFL1 CHCHD3 CHORDC1 CKAP5 CKB CKMT1A CLCC1 CLNS1A CLPB CLPP CLPX CLTA CLTB CLTC CLUH CNN3 CNP COL5A3 COMT COPA COPB2 COPE COPG1 COPRS COPS5 CORO1C COX5B COX6C COXFA4 CPOX CPSF6 CPVL CRYZ CS CSNK1A1 CSRP2 CTSV CTTN CYC1 CYFIP1 CYP51A1 DARS1 DARS2 DBN1 DCD DDB1 DDOST DDX1 DDX10 DDX17 DDX21 DDX39A DDX3X DDX5 DHCR7 DHX30 DHX9 DLAT DLD DLST DNAJA1 DNAJA2 DNAJA3 DNAJB1 DNAJB11 DNAJB6 DNAJC11 DOCK3 DOCK7 DPM1 DPM3 DPY19L1 DPYSL5 DRG1 DSG1 DSP DUT ECH1 ECHS1 ECI1 EDF1 EEF1A1 EEF1B2 EEF1D EEF1G EEF2 EFTUD2 EIF2AK3 EIF2S1 EIF2S3 EIF3A EIF3B EIF3CL EIF3E EIF3F EIF3G EIF3I EIF3K EIF4A1 EIF4B EIF4E EIF4G1 EIF5A ELAVL1 ELP2 EMC1 EMC4 EMC8 EMD ENO1 EPB41L3 EPRS1 ERI2 ERLIN2 ERO1A ERP29 ERP44 ESYT1 ESYT2 ETFA ETFB EXOSC2 FAF2 FASN FASTKD2 FASTKD4 FAU FBL FEN1 FKBP8 FLG2 FLNA FLNB FRG1 FUS FXR1 GANAB GAPDH GARS1 GART GEMIN7 GFM1 GIPC1 GLUD1 GNA12 GNAS GNAT3 GNB3 GNL3 GOT2 GRPEL1 GRWD1 GSTO1 GTF2I H1-0 H1-10 H1-3 H1-4 H2AC4 H2BC12 H2BC26 H3C1 H4C1 HACD3 HADH HADHA HADHB HARS2 HAX1 HCFC1 HDHD5 HDLBP HEATR5B HK1 HK2 HLA-B HMGCL HMGN4 HNRNPA0 HNRNPA1 HNRNPA2B1 HNRNPA3 HNRNPAB HNRNPC HNRNPD HNRNPDL HNRNPF HNRNPH1 HNRNPH2 HNRNPK HNRNPL HNRNPM HNRNPR HNRNPU HPRT1 HSD17B10 HSD17B12 HSD17B4 HSDL2 HSP90AA1 HSP90AB1 HSP90B1 HSPA1A HSPA4 HSPA5 HSPA6 HSPA8 HSPA9 HSPB1 HSPD1 HSPE1 HSPH1 HTRA2 IARS1 IARS2 IDH2 IDH3A IDH3G IFT172 IGF2BP1 ILF2 ILF3 IMMT IMPDH2 IRS4 IVD IVNS1ABP JAK1 KARS1 KCTD12 KCTD5 KHDRBS1 KIF11 KIF19 KIF5B KLC1 KLHL26 KPLCE KPNA2 KPNA3 KPRP LAMTOR1 LAP3 LARP1 LARS1 LARS2 LBR LDHA LDHB LGALS7 LGMN LIMA1 LLGL1 LLPH LMAN1 LMNB1 LOC102724023 LOC102724594 LONP1 LRPPRC LSM3 LUC7L2 MACROH2A1 MAGED2 MAGED4 MAGT1 MAIP1 MALSU1 MAPK1 MARS1 MAT2A MATR3 MCCC2 MCF2L2 MCM2 MCM3 MCM5 MCM6 MCM7 MCMBP MCTS1 MDH2 ME2 MFAP1 MGST3 MIF MLF1 MLF2 MMAB MOB2 MORF4L2 MPC1 MPST MRM3 MRPL13 MRPL15 MRPL16 MRPL18 MRPL19 MRPL2 MRPL21 MRPL23 MRPL3 MRPL37 MRPL40 MRPL41 MRPL44 MRPL45 MRPL47 MRPS12 MRPS18A MRPS26 MRPS34 MRPS5 MT-CO2 MTCH2 MTDH MTFP1 MTHFD1 MTHFD1L MTHFD2 MYH9 MYL12B MYL6 MYO1D NACA NAT10 NCAPD3 NCAPG2 NCLN NDUFA10 NDUFA2 NDUFAF3 NDUFB11 NDUFS1 NDUFS3 NFS1 NIPSNAP1 NIPSNAP2 NKRF NME1 NNT NOC2L NOLC1 NONO NOP2 NOP56 NPM1 NRAS NSDHL NSF NSUN2 NUCLEOLIN NUDC NXF1 OAT ODR4 OGDH OTUB1 P4HB PA2G4 PABPC1 PABPC3 PABPC4 PAICS PARD3 PARK7 PARP1 PC PCBP1 PCBP2 PCBP3 PCDHB1 PCK2 PCMT1 PCNA PDHA1 PDHB PDHX PDIA3 PFAS PFDN6 PFKM PGAM5 PGK1 PGM3 PGRMC1 PGRMC2 PHB1 PHB2 PHF5A PHGDH PIGS PIP5K1C PKM PLPBP PMPCB PNPT1 POLR1C POLR2C POLR2E POU3F1 PPA1 PPA2 PPAT PPIA PPIB PPIF PPIL1 PPM1B PPM1G PPP1R14B PPP2CB PPP6R2 PRDX1 PRDX2 PRDX3 PRDX4 PRDX5 PRDX6 PRKACA PRKAR2A PRKCSH PRKDC PRMT1 PRMT5 PRPF19 PRPSAP2 PRRC2C PSIP1 PSMA4 PSMA5 PSMA6 PSMA7 PSMB1 PSMB4 PSMB7 PSMC1 PSMC3 PSMD3 PSMD4 PSPC1 PTPN1 PTPN11 PUF60 QARS1 RAB10 RAB11A RAB13 RAB14 RAB18 RAB1A RAB2A RAB3GAP2 RAB5C RAB6A RAB7A RAB8A RAB9A RACK1 RALB RAN RAP1B RAP2A RARS1 RBBP4 RBM10 RBM17 RBM3 RBMX RCC1 RCC1L RCN1 RCN2 RDH14 RIOK1 RNF114 RNF17 RNF220 RPL10 RPL10A RPL11 RPL12 RPL13 RPL13A RPL15 RPL17 RPL18 RPL18A RPL21 RPL22 RPL23 RPL23A RPL24 RPL26 RPL28 RPL29 RPL3 RPL30 RPL31 RPL34 RPL35A RPL36A RPL36AL RPL37 RPL4 RPL5 RPL6 RPL7 RPL7A RPL8 RPL9 RPLP0 RPN1 RPN2 RPS11 RPS12 RPS13 RPS14 RPS16 RPS2 RPS20 RPS21 RPS23 RPS24 RPS25 RPS27 RPS27A RPS28 RPS3 RPS3A RPS4X RPS5 RPS6 RPS7 RPS8 RPS9 RPSA RPUSD4 RRAS RRAS2 RTN4 RUVBL1 RUVBL2 RYR2 SACM1L SARS1 SARS2 SATB2 SCAMP3 SCO2 SCYL2 SDHA SDHB SEC22B SEC23A SEC61A1 SEPTIN7 SERBP1 SERPINH1 SF3A1 SF3B2 SF3B3 SFPQ SFXN1 SGPP2 SHMT2 SKIC3 SKP1 SLC1A5 SLC25A1 SLC25A13 SLC25A20 SLC25A3 SLC25A4 SLC25A5 SLC2A1 SMC3 SND1 SNRNP200 SNRPA SNRPB SNRPD1 SNRPD2 SNRPD3 SNRPF SNW1 SORD SPIN1 SPINDOC SPRYD7 SPTAN1 SPTBN1 SPTLC1 SRM SRP14 SRP68 SRPRB SRSF1 SRSF3 SRSF6 SRSF7 SRSF9 SSBP1 SSR3 SSR4 SSRP1 STIP1 STK38 STK38L STOM STOML2 STT3A STUB1 STXBP3 SUCLG1 SUCLG2 SUGP2 SURF4 TACO1 TAGLN2 TARDBP TARS1 TARS2 TBCB TCP1 TFAM TGM1 THEM6 THRAP3 TIMM29 TMEM11 TMEM177 TMEM263 TMEM70 TMOD3 TMPO TMX1 TNNC2 TOMM40 TOMM70 TPI1 TPM3 TPM4 TPT1 TRAP1 TRIM21 TRIM28 TRMT112 TST TUBA1B TUBB TUBB2A TUBB4A TUBB4B TUBB8 TUFM TXN TXNDC12 TXNDC5 TXNL1 TXNRD2 UBE2M UBE2N UBE2S UFC1 UFL1 UQCRC1 UQCRC2 UQCRHL UQCRQ VAPA VAPB VCP VDAC1 VDAC2 VDAC3 VIM WDR12 WDR20 WDR77 XPO1 YWHAE YWHAH YWHAQ YWHAZ ZC3H7A ZNF559
